Paper: PMC13665575
Gene lists read by software from the paper's tables and supplementary files (Rummagene). Names were converted to human gene symbols, whatever the organism studied; row order is not kept.

Column: v1.xml-Table_1-Target_DEGs
Genes (11): CCN2, CXCL8, FZD6, CCL2, LAMB3, CCL5, FOS, ZEB1, FERMT2, SMAD1, MMP3
